Paper: PMC6016736
Gene lists read by software from the paper's tables and supplementary files (Rummagene). Names were converted to human gene symbols, whatever the organism studied; row order is not kept.

Column: v1.xml-Table_2-Genes_in_LD_Block
Genes (22): SPRY4 TEX14 DMRT1 CENPE RESF1 TFDP2 UCK2 NLRP12 AIFM3 RFWD3 PRDM14 DAZL ZNF638 KITLG ZFPM1 GAB2 PKNOX2 TERT MAD1L1 HNF1B ZFP42 MPV17L

Column: v1.xml-Table_2-Functional_Evidence
Genes (7): RESF1 USP35 SMARCAD1 ZWILCH ZNF638 ATF7IP ZFPM1

Column: v1.xml-Table_2-Candidate_causal_Gene_s
Genes (17): HEATR3 MAP2K1 BAK1 GAB2 CENPE CNOT2 ZNF254 ATF7IP TEX14 PMF1 AIFM3 PRDM14 RFWD3 SMARCAD1 HNF1B ATG14 DMRT1

Column: v1.xml-Table_2-Unnamed_8
Genes (9): HEATR3 GATA4 ATOH1 G3BP2 LITAF THOC1 PAIP2B GRM4 OXNAD1

Column: v1.xml-Table_2-Unnamed_11
Genes (29): AIFM3 GAB2 ZNF638 TEX14 KITLG PCNT WDR73 SMARCAD1 PRDM14 RESF1 ZNF254 ATG14 HNF1B PMF1 CENPE DMRT1 THOC1 OXNAD1 RFWD3 HEATR3 GATA4 BAK1 GSPT1 G3BP2 CNOT2 SALL4 MAP2K1 ZFPM1 ATF7IP
